Paper: PMC12590808
Gene lists read by software from the paper's tables and supplementary files (Rummagene). Names were converted to human gene symbols, whatever the organism studied; row order is not kept.

Column: 40249_2025_Article_1381.nxml-Table_2-Name
Genes (17): CD151, IGFBP7, PMEPA1, ATP5MC3, ITGA6, REEP5, PKM, GRAMD1A, HSPG2, C6orf89, FTH1, SPCS1, ITGB1, TNFRSF12A, GAPDH, ARLN, BNIP3
